Paper: PMC11426188
Source: Rummagene, which extracts columns of genes from supplementary tables. Genes are given as human symbols even where the study used another organism, and not in the table's order.

Column: v1.xml-TABLE_3-Mediators
Genes (8): LIN54, ANKRD17, POU2F2, S1PR2, CD79B, CD70, DNMT3A, FOXP1
